Paper: PMC11731883 (part 3 of 3)
Source: Rummagene, which extracts columns of genes from supplementary tables. Genes are given as human symbols even where the study used another organism, and not in the table's order.

Column: mmc3.xlsx-Mus_Astrocytes-Unnamed_10
Genes (2482): A2M AAGAB AAMDC AARD AASS ABAT ABCA2 ABCA8 ABCB9 ABCC12 ABCC5 ABCD1 ABCD2 ABCD3 ABCD4 ABHD12 ABHD3 ABHD4 ABHD8 ABL1 ABLIM1 ABTB1 ACAA2 ACACB ACAD10 ACAD11 ACADM ACADS ACADVL ACAT1 ACAT2 ACE2 ACHE ACKR3 ACO2 ACOT1 ACOT11 ACOT2 ACOX1 ACOX3 ACSBG1 ACSF2 ACSL3 ACSL6 ACSS2 ACTA2 ACTB ACTG1 ACTR3B ACVR1B ADAM15 ADAM22 ADAM23 ADAMTS18 ADAMTS3 ADAMTS7 ADAMTS8 ADAMTS9 ADAMTSL4 ADAP1 ADARB1 ADCY5 ADCYAP1R1 ADD1 ADGRA1 ADGRB1 ADGRB2 ADGRB3 ADIPOR2 ADORA1 ADRA2C ADRB3 AEBP1 AFG1L AGFG2 AGL AGPAT3 AGRN AGTPBP1 AGTRAP AHCYL2 AHDC1 AHNAK AIDA AIFM3 AJAP1 AJUBA AK1 AK5 AK9 AKAP13 AKAP5 AKAP6 AKR1B10 AKR1B15 AKR1C1 AKR1C2 AKR1C3 AKR1C4 AKR1E2 AKR7A2 AKR7A3 AKR7L AKT3 AKTIP ALAS1 ALDH1L1 ALDH2 ALDH3B1 ALDH4A1 ALDH5A1 ALDH7A1 ALDOC ALPK1 AMIGO1 AMOT ANAPC2 ANAPC7 ANGPT1 ANGPT4 ANGPTL2 ANGPTL4 ANGPTL7 ANKEF1 ANKFY1 ANKH ANKLE1 ANKRD13A ANKRD13D ANKRD29 ANKRD42 ANKRD46 ANKRD6 ANKRD9 ANKS1A ANKUB1 ANO6 ANO8 ANTXR2 ANXA11 ANXA2 ANXA6 AOX1 AP1S1 AP1S2 AP3M2 AP5B1 APBB1 APC2 APH1B APLN APLP1 APLP2 APOBEC3B APOBEC3C APOBEC3D APOBEC3F APOBEC3G APOE APPL2 AQP4 ARF3 ARHGAP24 ARHGAP31 ARHGAP42 ARHGAP44 ARHGAP8 ARHGEF10 ARHGEF17 ARHGEF18 ARHGEF19 ARHGEF26 ARHGEF6 ARHGEF9 ARL2 ARL5A ARL6 ARL8A ARLN ARMC2 ARMC3 ARMCX1 ARMCX5-GPRASP2 ARPC1A ARRB1 ARSA ARSB ARSK ARVCF ARX AS3MT ASAH2 ASAH2B ASAP3 ASB13 ASB8 ASIC2 ASL ASPM ASRGL1 ASS1 ASTN1 ATOH8 ATP10A ATP11A ATP13A2 ATP1A1 ATP1A2 ATP1A3 ATP1B1 ATP1B2 ATP1B3 ATP2B4 ATP6V0E1 ATP6V0E2 ATP6V1D ATP7B ATP8A1 ATP8B1 ATP9A ATRAID ATXN10 AUH AURKB AXIN2 AZIN2 B3GALT5 B4GALT1 B4GAT1 B9D1 BACE2 BAIAP2 BAZ2B BBS1 BBS2 BBS9 BCAM BCAN BCAS3 BCHE BCKDHA BCL9L BCO2 BDH2 BEX1 BEX3 BFSP2 BGN BHLHE41 BICC1 BICDL1 BIRC5 BKGD BLVRA BMP1 BMP2K BMP4 BMP6 BMPER BOC BORCS5 BPGM BPHL BRF1 BSG BSN BTBD1 BTBD2 BTBD7 BTBD8 BTD BTRC BUB1B-PAK6 C10orf105 C11orf71 C12orf43 C12orf75 C14orf132 C1QL1 C1QL3 C1QTNF12 C1R C1RL C1S C1orf198 C1orf21 C1orf216 C1orf35 C2CD3 C2orf72 C2orf81 C4A C4B C4B_2 C5 C5orf15 C6orf132 C6orf89 C7orf57 C8orf33 C8orf48 C8orf58 CA11 CA14 CA2 CA3 CA5B CABYR CACHD1 CACNA1A CACNA1D CACNB3 CADM4 CALM2 CALM3 CALML4 CAMK2A CAMK2G CAMK2N1 CAMKK1 CAMTA2 CAND2 CAP1 CAP2 CAPN5 CAPNS1 CAPS2 CAPSL CAPZA2 CAPZB CARMIL3 CASK CASP1 CASP12 CASP2 CASP6 CASP7 CASQ1 CASQ2 CATIP CAV2 CAVIN1 CBARP CBR1 CBX5 CBX6 CBX7 CBY1 CC2D2A CCAR2 CCBE1 CCDC102A CCDC13 CCDC136 CCDC138 CCDC141 CCDC146 CCDC148 CCDC157 CCDC159 CCDC17 CCDC170 CCDC181 CCDC184 CCDC190 CCDC27 CCDC30 CCDC34 CCDC40 CCDC60 CCDC61 CCDC74A CCDC74B CCDC80 CCDC81 CCDC85A CCDC85B CCDC88C CCDC92 CCNB1 CCNB2 CCND1 CCND2 CCND3 CD109 CD151 CD200 CD248 CD302 CD38 CD59 CD81 CD9 CDC20 CDC42EP4 CDCA5 CDH13 CDH2 CDH26 CDH4 CDK1 CDK15 CDK5 CDK5RAP2 CDK6 CDKL2 CDKN1C CDKN2A CDKN2B CDKN2C CDKN2D CDON CDS1 CEBPD CELF5 CELSR1 CELSR2 CEND1 CENPB CEP19 CEP250 CERK CERS1 CERS4 CES1 CETN2 CFAP100 CFAP126 CFAP184 CFAP206 CFAP263 CFAP44 CFAP45 CFAP46 CFAP52 CFAP54 CFAP69 CFAP70 CFAP77 CFAP99 CFL1 CHAC2 CHAF1A CHAF1B CHD3 CHD4 CHDH CHMP1A CHMP3 CHP1 CHST11 CHST15 CHST2 CIB2 CIMIP5 CIMIP6 CIPC CIT CKAP2 CKAP2L CKB CLCN2 CLDN34 CLIP2 CLMN CLMP CLN3 CLSPN CLSTN1 CLTB CLU CMBL CMTM5 CMTR1 CNMD CNN1 CNN2 CNN3 CNOT12 CNOT8 CNP CNPY4 CNTN1 CNTNAP2 COA3 COL11A1 COL12A1 COL23A1 COL4A1 COL5A3 COL6A2 COL8A1 COL8A2 COL9A3 COLEC12 COLGALT1 COLGALT2 COQ8A CORO1C COTL1 COX6B2 COX7A1 CPD CPE CPNE2 CPPED1 CPQ CPT1A CPT1C CPXM1 CPXM2 CRACR2B CRAT CREBL2 CREBRF CRIM1 CRIP2 CRISPLD2 CROCC CRYAB CRYBB1 CRYGS CRYL1 CRYZ CRYZL2P-SEC16B CSAD CSDC2 CSNK1G2 CSPG5 CSPP1 CSRP1 CST3 CTDSP2 CTDSPL CTNNA2 CTNNAL1 CTNNB1 CTNNBIP1 CTNND2 CTPS2 CTSA CTSB CTSD CTSF CTSH CTSO CTXN1 CUL9 CUX2 CXCL14 CXXC1 CXXC4 CXXC5 CYB5A CYB5R3 CYB5R5 CYFIP1 CYP1B1 CYP2D6 CYP2D7 CYP2J2 CYP39A1 CYP46A1 CYP4F11 CYP4F12 CYP4F2 CYP4F8 DAAM2 DAB2 DAB2IP DACT3 DAG1 DAGLB DAW1 DBI DBN1 DBNDD2 DBNL DBP DBT DCAF12L1 DCAF12L2 DCAF4 DCAF4L1 DCAF4L2 DCAF8 DCDC2 DCLK3 DCTN6 DCXR DDAH2 DDIT4L DDO DDR1 DDT DDTL DECR1 DECR2 DEDD DEDD2 DEF8 DENND2A DENND3 DEPDC5 DERA DGKG DHCR24 DHCR7 DHFR DHFR2 DHRS3 DHTKD1 DHX32 DHX34 DIO3 DKK3 DLG3 DLGAP5 DLK2 DMAC1 DMPK DNAAF19 DNAAF3 DNAH7 DNAH9 DNAJA1 DNAJB1 DNAJB13 DNAJC9 DNALI1 DNASE1L1 DNER DNMBP DNMT1 DOCK1 DOCK6 DOCK7 DOCK9 DOK4 DPF1 DPY19L3 DPYD DPYSL2 DPYSL5 DRAXIN DRC1 DRC10 DRC12 DRC2 DRC7 DRC9 DRP2 DSTN DTD1 DTL DTNBP1 DTX1 DUSP1 DUSP3 DYDC2 DYNLL2 DYNLT1 DYRK1B DYRK3 DYSF DZIP1 DZIP1L E2F6 E2F7 ECH1 ECHDC2 ECM1 ECM2 ECSCR ECT2 EDN3 EDNRA EEF1A2 EEF1AKMT1 EFCAB12 EFEMP1 EFEMP2 EFHC1 EFHD1 EFHD2 EFNA3 EFNB1 EGLN1 EHBP1 EHD2 EIF2AK2 EIF4E3 EIF4EBP2 EIF5A2 ELMO2 ELMOD1 ELN ELOF1 ELOVL5 EMC1 EMC10 EME2 EML1 ENDOD1 ENDOU ENKUR ENO1 ENO4 ENOPH1 ENPP4 ENPP5 ENTPD6 EPAS1 EPB41L3 EPB41L4B EPB41L5 EPDR1 EPHA4 EPHB2 EPHB3 EPHB6 EPHX2 EPM2A EPN1 EPN2 EPPK1 EPS8L1 ERAP1 ERCC4 ERF ERGIC3 ERICH2 ERICH3 ERLIN2 ESRRA ETFBKMT ETFDH ETNK1 EVA1A EVA1C EVC EXD2 EXOC3L4 EXOC4 EXOC7 EXT2 EXTL3 EZR F11R F2R F8A1 F8A2 F8A3 FAAP100 FABP5 FABP7 FADS6 FAHD2A FAHD2B FAM107A FAM110A FAM124A FAM131A FAM13A FAM149A FAM149B1 FAM161A FAM161B FAM168A FAM171A2 FAM181A FAM181B FAM216A FAM227A FAM234A FAM234B FAM241B FAM43A FAM47E FAM47E-STBD1 FAM53B FAM76A FAM81A FAN1 FANK1 FBLN5 FBXL2 FBXO2 FBXO21 FBXO25 FBXO3 FBXO36 FBXO44 FBXO6 FBXW9 FCGRT FCHO1 FDFT1 FECH FES FEZF2 FGD4 FGF1 FGF11 FGF12 FGF2 FGFR1 FGFR2 FGFR3 FGFRL1 FGGY FGL2 FHAD1 FHOD1 FIGNL1 FKBP10 FKBP9 FLII FLNA FLOT1 FLOT2 FMO5 FMOD FN3KRP FNBP1 FNDC5 FNTA FOLH1 FOLR1 FOXJ1 FOXO3 FOXO3B FOXO4 FREM2 FRMD4B FRMD5 FRMD8 FRMPD1 FSBP FSD1L FST FSTL3 FUCA1 FUCA2 FUT8 FUZ FXYD1 FXYD6 FYCO1 FZD1 FZD2 FZD5 FZD8 FZR1 G3BP2 GAA GAB1 GABBR1 GABRA4 GADD45G GAL3ST3 GALC GALK1 GALK2 GALM GALNT1 GALNT10 GALNT16 GALNT17 GALNT18 GAMT GAREM1 GAS1 GAS2L1 GAS6 GBP6 GBP7 GCA GCNT1 GCNT2 GDAP1L1 GDE1 GDF11 GDI1 GDPD2 GDPD5 GEMIN7 GFAP GFOD2 GGA2 GGACT GGT1 GGTA1 GGTLC1 GGTLC2 GGTLC3 GHDC GHR GIGYF1 GJA5 GLB1 GLDC GLG1 GLIS3 GLO1 GLOD4 GLTP GLUD1 GLUD2 GLUL GM2A GMNC GMPR GNA14 GNAI2 GNAL GNAO1 GNAQ GNAZ GNB2 GNB5 GNG11 GNG7 GNL1 GNPTAB GOLM1 GPBP1L1 GPC6 GPD2 GPI GPLD1 GPM6A GPR137 GPR162 GPR179 GPR37L1 GPR55 GPRASP1 GPRASP2 GPRC5B GPRIN1 GPRIN2 GPX1 GPX8 GRAMD1C GRB14 GREB1 GREB1L GRIA1 GRIA2 GRIA4 GRIK3 GRIK4 GRIK5 GRIN2B GRK4 GRM3 GRM8 GSAP GSDMD GSDME GSN GSR GSTK1 GSTM1 GSTM2 GSTM3 GSTM5 GSTT1 GTF2I GTF3C1 GTF3C5 GUSB H3-3A H3-3B HACD4 HADHA HAGHL HCFC1R1 HCN2 HDAC1 HDAC10 HDAC11 HDAC5 HDAC9 HDDC3 HEBP2 HEG1 HEPACAM HEPH HERC3 HES6 HEXA HEXB HEXIM2 HEY1 HGF HIGD2A HIGD2B HIP1 HIP1R HK1 HLA-A HLA-B HLA-C HLA-DMB HLA-E HLA-F HLA-G HLF HMGCLL1 HMGCS1 HMMR HNRNPL HOMER3 HRH2 HS1BP3 HS2ST1 HS3ST3A1 HSD17B11 HSD17B4 HSD17B7 HSDL2 HSPA12A HSPB8 HTATIP2 HYAL2 ICAM1 ICAM5 ICOSLG ID1 ID2 ID3 ID4 IDH1 IDH3A IDS IDUA IFFO1 IFI27 IFI27L1 IFI27L2 IFITM1 IFITM2 IFITM3 IFNGR2 IFT22 IFT27 IFT52 IFT54 IFT57 IFT81 IFT88 IGF1 IGF2BP2 IGFBP2 IGFBP5 IGFBPL1 IGLON5 IGSF10 IGSF11 IGSF3 IGSF8 IGSF9 IGSF9B IKBKE IL17RC IL18 IL1R1 IL3RA ILDR2 ILK INHBB INPP1 INPP5A INPP5K INPPL1 IQCE IQGAP2 IQGAP3 IQSEC1 IQUB IRAK1BP1 IRAK2 IRF1 IRF2BP1 IRS1 IRS2 ISLR ISLR2 ITFG1 ITGA1 ITGA2B ITGA6 ITGA9 ITGB1 ITGB4 ITGB8 ITGBL1 ITIH3 ITIH5 ITM2A ITM2B ITPKB ITPR1 ITPRIPL1 ITSN1 IVD IZUMO4 JAK3 JAKMIP2 JAM3 JARID2 JAZF1 JMJD8 JUP KANK2 KANK4 KAT2B KAZALD1 KBTBD11 KCNA6 KCNAB1 KCNB1 KCNC1 KCND3 KCNIP3 KCNJ10 KCNJ12 KCNJ18 KCNK1 KCNK10 KCNK2 KCNN3 KCNN4 KCTD1 KCTD10 KCTD17 KCTD21 KHK KIAA0040 KIAA0232 KIAA0408 KIAA1217 KIAA1671 KIAA1755 KIAA2012 KIDINS220 KIF15 KIF16B KIF17 KIF1A KIF1B KIF1C KIF21A KIF22 KIF3B KIF6 KIF9 KIFAP3 KIFC1 KIRREL3 KISS1R KLC1 KLC3 KLC4 KLHDC7A KLHDC8B KLHDC9 KLHL13 KLHL18 KLHL21 KLHL24 KLHL25 KLHL32 KLHL42 KLHL5 KLHL8 KMT5C KNDC1 KNSTRN KNTC1 KPTN KREMEN1 KSR1 L3HYPDH LACC1 LAMB2 LAMC1 LAMC2 LAMP1 LAMTOR1 LAMTOR4 LAPTM4B LASP1 LAYN LBH LCA5 LCA5L LCAT LDB1 LDHA LDHB LDHD LDLR LEPROT LFNG LGALS3BP LGALS9 LGALS9B LGALS9C LGMN LHFPL4 LHX2 LIFR LIG1 LIMK2 LLGL1 LLGL2 LMLN LMNB1 LMOD1 LMX1A LONP2 LOXL3 LPAR1 LPCAT2 LPIN1 LPL LRCH1 LRP1 LRP10 LRP4 LRP8 LRPAP1 LRRC34 LRRC4 LRRC42 LRRC46 LRRC49 LRRC4B LRRC56 LRRC73 LRRC74B LRRC75B LRRC8C LRRC9 LRRIQ1 LRRK2 LRRN1 LRRN2 LRRN4CL LRSAM1 LSAMP LTBP3 LTBP4 LUZP2 LXN LY6E LYN LYNX1 LYNX1-SLURP2 LYSMD2 LZTS2 LZTS3 MAGED2 MAGEE1 MAGI1 MAML2 MAML3 MAN1C1 MAN2A1 MAN2A2 MAN2B1 MAN2B2 MAN2C1 MANBA MAP1LC3B MAP1LC3B2 MAP2K1 MAP2K6 MAP3K1 MAP3K12 MAP3K19 MAP3K20 MAP3K4 MAP3K7CL MAP3K8 MAP7D1 MAPK10 MAPK15 MAPK3 MAPK8IP1 MAPRE2 MAPRE3 MATN2 MATN4 MB MBD1 MBLAC2 MBOAT1 MBOAT2 MCAM MCEE MCF2L MCM3 MCM4 MCM5 MCM6 MDGA2 ME1 ME3 MED24 MED25 MEDAG MEF2C MEGF10 MEGF6 MEGF8 MEGF9 MELK MEST METTL23 METTL27 MFAP2 MFAP3L MFAP4 MFGE8 MFN1 MFN2 MGAT1 MGAT3 MGAT5 MGST1 MGST3 MICA MICB MICOS10-NBL1 MICU1 MIMS2 MINDY2 MINK1 MIPEP MIS18A MKNK2 MKX MLC1 MLF1 MMAB MMD MMD2 MME MMP14 MMP15 MMP16 MMP17 MMS19 MN1 MNS1 MOB3B MOCOS MOCS1 MOK MORN2 MORN5 MOSPD3 MOV10 MPC1 MPDZ MPPE1 MPV17 MR1 MRAS MRNIP MRPL48 MRPL49 MRPS33 MSH2 MSI2 MSRB1 MSRB2 MSRB3 MSTO1 MT1A MT1B MT1E MT1F MT1G MT1H MT1M MT1X MT2A MT3 MTCH1 MTHFD1 MTHFS MTMR11 MTMR6 MTMR7 MTOR MTSS1 MTURN MTUS2 MUC1 MXD3 MXI1 MXRA7 MXRA8 MYB MYBL2 MYH10 MYH14 MYL12A MYL12B MYL6 MYL9 MYO10 MYO18A MYO1E MYO5B MYO7A NAAA NAB1 NACC2 NALCN NAMPT NAP1L3 NAPRT NAT8 NBL1 NCALD NCAM1 NCAN NCAPD2 NCAPG NCAPH NCK2 NDC80 NDN NDNF NDP NDRG2 NDRG3 NDRG4 NDST1 NDST3 NDUFA9 NDUFAF3 NDUFB7 NDUFC2 NDUFC2-KCTD14 NDUFS2 NDUFS4 NEBL NEDD9 NEGR1 NEK3 NEK5 NEK6 NEK8 NELFCD NET1 NFASC NFATC2 NFIC NICN1 NINL NIPA1 NIPSNAP1 NISCH NIT2 NKAIN2 NKAIN4 NLGN1 NLGN2 NLGN3 NME4 NME5 NMNAT2 NOD1 NOL3 NOL4L NOTCH2 NOTCH3 NOVA1 NOVA2 NPAS3 NPEPPS NPL NPNT NPPC NPR2 NPR3 NPTN NPTXR NQO1 NQO2 NR1D1 NR2E1 NR2F6 NRBP2 NRG2 NRM NRXN1 NSDHL NSG1 NSG2 NSL1 NSMCE1 NSMF NSUN7 NT5C NT5DC2 NTF3 NTN1 NTN4 NTRK2 NTSR2 NUAK1 NUAK2 NUDT1 NUDT10 NUDT11 NUDT14 NUDT19 NUDT3 NUDT7 NUDT9 NUMBL NUP93 NUSAP1 NWD1 NXN OAF OAS1 OAZ1 OCIAD2 OCLN OGDH OGDHL OLFM1 OLFM2 OLFML1 OLFML3 OLIG1 OLIG2 OMA1 OMD OPCML OPHN1 OPLAH OSBPL1A OSBPL3 OSBPL5 OSCP1 OSMR OXCT1 OXLD1 P2RX6 P2RX7 P2RY1 P2RY6 P3H3 P4HA3 P4HTM PACSIN1 PAK6 PALD1 PALM PALM3 PANK1 PANX2 PAQR7 PAQR8 PARP10 PARP11 PARP12 PARVA PATZ1 PBK PBX1 PBX4 PBXIP1 PCBP4 PCDH10 PCDHB11 PCDHB12 PCDHB15 PCDHB4 PCDHB5 PCDHGA12 PCDHGA2 PCDHGA5 PCDHGA7 PCDHGB2 PCDHGB6 PCDHGC3 PCDHGC4 PCDHGC5 PCLAF PCOLCE PCP4L1 PCSK1N PCSK5 PCSK6 PCYOX1L PCYT1B PDE1B PDE3A PDE7B PDE8B PDGFD PDGFRB PDGFRL PDK2 PDK4 PDLIM1 PDLIM2 PDP1 PDZD2 PDZD4 PDZRN3 PEA15 PEF1 PEPD PET100 PEX19 PFKFB4 PFKM PFKP PGAM1 PGAM4 PGF PGGHG PGM5 PGPEP1 PHACTR1 PHF11 PHF19 PHKG1 PHLDB1 PHLPP1 PHTF1 PHYH PHYHIP PHYHIPL PI4KA PIAS1 PICK1 PID1 PIEZO2 PIF1 PIGH PIGP PIGT PIGY PIH1D2 PIK3IP1 PIK3R3 PIK3R4 PIMREG PIP4K2A PIP5K1C PIPOX PITPNA PITPNC1 PITPNM2 PIWIL4 PJA1 PKIA PKIG PKM PKN1 PKP4 PLA2G5 PLA2G7 PLBD2 PLCB4 PLCD1 PLCD4 PLCE1 PLCG1 PLCXD1 PLEC PLEKHA2 PLEKHA6 PLEKHA7 PLEKHB1 PLEKHB2 PLEKHF1 PLEKHG1 PLEKHG2 PLEKHG3 PLEKHG5 PLEKHN1 PLEKHO1 PLGRKT PLIN4 PLK1 PLOD2 PLP2 PLPP1 PLPP3 PLPP7 PLPPR2 PLS3 PLSCR1 PLSCR4 PLTP PLXDC2 PLXNA2 PLXNB1 PLXNB2 PMM1 PMP22 PMVK PNKD PNP PNRC1 PODN PODXL2 POFUT3 POGLUT1 POLD1 POLDIP2 POMGNT2 POMK PON3 POPDC1 POU3F3 PPA2 PPARGC1A PPFIBP1 PPIL6 PPM1K PPP1R12B PPP1R1A PPP1R9B PPP2R1A PPP2R5D PPP6R1 PPP6R2 PPT1 PRC1 PRDM1 PRDM16 PRDX2 PRDX6 PRELP PREPL PREX1 PREX2 PRICKLE2 PRIM2 PRKACA PRKAG1 PRKAG2 PRKAR1A PRKG1 PROM1 PROS1 PROSER3 PROX1 PRPS2 PRR5-ARHGAP8 PRR7 PRRT1 PRTG PRX PSAP PSD2 PSMA5 PSMB1 PSMB10 PSMB8 PSMB9 PSMC3 PSMC3IP PSMD5 PSME1 PSME2 PSTPIP1 PTER PTGES PTGES3L PTGFRN PTGR2 PTK7 PTMS PTN PTP4A3 PTPA PTPDC1 PTPN13 PTPRF PTPRN2 PTPRS PTPRZ1 PTTG1 PTTG2 PXDC1 PXMP4 PXYLP1 PYGB PYGL R3HCC1 R3HDM4 RAB11B RAB11FIP4 RAB13 RAB1B RAB26 RAB29 RAB30 RAB31 RAB36 RAB3D RAB3IL1 RAB4A RAB5C RAB7B RAB9A RAC1 RAC3 RAD51D RAD54L RADIL RAI2 RALB RALGDS RALGPS1 RALGPS2 RAMP1 RAP1GAP RAP2A RAPGEF3 RAPGEF4 RARB RARG RARRES2 RASA3 RASGRP3 RASL10B RASL11A RASSF3 RASSF4 RASSF7 RASSF9 RAVER2 RBL2 RBM20 RBM24 RBM43 RBMS2 RBMX RBP1 RCAN2 RCAN3 RCN2 RCSD1 RDH10 RDM1 REC8 RECK REEP1 RELT RFC2 RFC3 RFC5 RFFL RFLNB RFX2 RFX3 RFX4 RFX5 RGCC RGL1 RGS3 RGS9 RHBDF2 RHOA RHOB RHOBTB2 RHPN1 RIDA RILPL2 RIMKLB RIN2 RIN3 RIPOR3 RMDN1 RNASE4 RND2 RNF103-CHMP3 RNF122 RNF130 RNF135 RNF141 RNF144A RNF152 RNF180 RNF182 RNF32 RNFT2 RNPEP ROM1 ROPN1L RPA1 RPAP3 RPGR RPP25L RRAS RRM1 RRM2 RSPH1 RSPH4A RSPH9 RSU1 RTL5 RTL6 RTN1 RUFY3 RXRA S100A1 S100A13 S100A16 S1PR3 SACK1D SAFB SALL2 SAMD14 SAMD5 SAMHD1 SAP30 SAT2 SAXO2 SBK1 SCAMP5 SCAP SCAPER SCARA3 SCARB1 SCARB2 SCARF2 SCD SCG3 SCG5 SCML4 SCN1B SCN3B SCN7A SCP2 SCRN1 SCUBE3 SDC1 SDC2 SDC4 SDCCAG8 SDHAF2 SDHAF4 SDHD SDR42E1 SEC14L2 SEC14L5 SEC16B SELENBP1 SELENOH SELENON SELENOP SELENOW SEMA3B SEMA3E SEMA3F SEMA4B SEMA4G SEMA5B SEMA6A SERPINA3 SERPINB5 SERPINB6 SERPINB8 SERPINB9 SERPINE2 SERPING1 SERPINI1 SERTM1 SESN1 SETD7 SEZ6 SFRP1 SFXN3 SFXN5 SGCB SGCE SGSM2 SGTA SH3BGR SH3D19 SH3GLB2 SH3KBP1 SH3PXD2B SHANK2 SHC3 SHH SHISA4 SHISA5 SHISA9 SHROOM3 SHTN1 SIAE SIDT2 SIN3B SIPA1 SKAP2 SKI SKOR1 SLAIN1 SLC12A7 SLC12A8 SLC15A1 SLC16A2 SLC16A4 SLC16A9 SLC1A3 SLC22A17 SLC25A1 SLC25A14 SLC25A18 SLC25A20 SLC25A21 SLC25A23 SLC25A4 SLC27A1 SLC2A12 SLC2A14 SLC2A3 SLC2A9 SLC35B2 SLC35D1 SLC35F1 SLC35F3 SLC38A3 SLC39A12 SLC39A13 SLC43A2 SLC44A1 SLC44A2 SLC44A5 SLC46A1 SLC4A2 SLC4A3 SLC4A4 SLC5A3 SLC6A1 SLC6A6 SLC6A8 SLC7A2 SLC8A1 SLC8A2 SLC8B1 SLC9A5 SLC9D1 SLCO1A2 SLCO1C1 SLF2 SLMAP SLX1A SLX1B SMAD1 SMAD6 SMAD9 SMARCA2 SMARCA4 SMARCC2 SMARCD3 SMIM1 SMOC1 SMPD1 SMPDL3A SMYD3 SNAP47 SNAPC5 SNPH SNRK SNRPN SNTA1 SNTB1 SNTG2 SNX3 SOCS1 SOCS3 SOD3 SORBS1 SORBS3 SORCS1 SORCS2 SORD SORL1 SORT1 SOSTDC1 SOX1 SOX13 SOX21 SOX5 SOX9 SPA17 SPACDR SPAG4 SPAG6 SPAG8 SPARCL1 SPATA13 SPATA17 SPATA6 SPATA7 SPATS2L SPEG SPIN1 SPIN2A SPIN2B SPIRE2 SPON1 SPR SPSB1 SPTA1 SPTAN1 SPTBN1 SRC SRD5A1 SRD5A3 SREBF1 SREBF2 SRI SRL SRPK2 SSBP2 SSBP3 SSBP4 SSC5D SSPN ST3GAL2 ST3GAL3 ST3GAL5 ST6GAL1 ST6GALNAC2 ST6GALNAC6 ST8SIA1 ST8SIA2 STAG3 STARD10 STARD8 STAT3 STAT5B STAT6 STEAP3 STEAP4 STIM1 STK11IP STK35 STK36 STMN2 STMN3 STOM STON2 STX1B STX2 STXBP2 STXBP6 SUCLA2 SUDS3 SUGCT SULF1 SULF2 SULT1A1 SULT1A2 SULT1A3 SULT1A4 SUPT4H1 SUSD4 SUSD6 SV2A SVIP SVOP SYBU SYN2 SYNGAP1 SYNGR1 SYNPO SYNPO2 SYT11 SYT17 SYT5 SYT6 TAB1 TACR1 TADA1 TAF9B TAOK2 TAP1 TAP2 TAPBP TAX1BP3 TBC1D14 TBC1D2B TBC1D4 TBC1D8 TBC1D9B TCAF2 TCEA3 TCEAL1 TCEAL3 TCEAL6 TCERG1L TCF19 TCF7L2 TCHP TCIM TCN2 TCP11L2 TCTN1 TCTN2 TDRP TEAD3 TECR TEDC1 TEF TENM3 TESK2 TET1 TEX9 TFDP2 TFEB TGFB3 TGFBR3 TGIF2 TGM2 THBS1 THRA THY1 TIMELESS TIMP2 TIMP3 TIMP4 TINAGL1 TKFC TKT TLE4 TLN2 TLR2 TLR3 TM4SF1 TM6SF1 TM7SF2 TM7SF3 TMBIM6 TMEM100 TMEM108 TMEM127 TMEM131L TMEM132A TMEM132C TMEM140 TMEM141 TMEM14A TMEM158 TMEM163 TMEM170B TMEM176A TMEM18 TMEM184B TMEM219 TMEM221 TMEM229A TMEM229B TMEM237 TMEM243 TMEM245 TMEM255A TMEM35A TMEM40 TMEM44 TMEM53 TMEM59 TMEM63B TMEM65 TMEM80 TMEM86A TMEM9 TMEM98 TMIE TMOD2 TMSB4X TMSB4Y TMTC1 TMUB1 TNFAIP8 TNIK TNN TNRC18 TNS1 TNS3 TOB1 TOM1L2 TOMM40L TOR1B TOR4A TP53INP1 TPBG TPCN1 TPCN2 TPGS1 TPGS2 TPM2 TPMT TPP1 TPPP3 TPRKB TPRN TPST2 TRAF1 TRAM2 TRAPPC2 TRAPPC9 TRIM13 TRIM25 TRIM5 TRIP6 TRMT1L TRMT2B TROAP TRPM5 TSC22D1 TSC22D4 TSEN34 TSHR TSNAX TSPAN12 TSPAN13 TSPAN17 TSPAN3 TSPAN4 TSPAN6 TSPAN7 TSPO TSPOAP1 TSPYL1 TSPYL5 TSPYL6 TTC12 TTC38 TTK TTLL1 TTLL5 TTLL6 TTLL7 TTLL8 TTYH1 TTYH3 TUBA1A TUBB2A TUBB2B TUBB4B TUSC3 TWSG1 TXLNB TXNDC15 TXNDC16 UACA UBA7 UBE2E2 UBE2E3 UBE2H UBE2L6 UBL3 UBL7 UBXN10 UGGT2 UHMK1 UHRF1 UNC119B UNC79 UQCRFS1 UQCRH UQCRHL UROD USF1 USP2 USP35 USP53 USP54 USP6NL VAMP2 VANGL1 VANGL2 VASH1 VASN VAT1L VCAM1 VEGFD VEPH1 VEZT VIM VPS37B VPS41 VPS52 VRK3 VSIG10 VSIR VSTM4 VWA1 VWA3B VWA5A VWA5B1 VWA7 VWF WASHC1 WDR17 WDR19 WDR35 WDR38 WDR47 WDR49 WDR6 WDR93 WEE1 WNT5B WNT9A WSB2 WSCD2 WWC1 WWC2 WWP2 XKR5 XYLT2 YAP1 YEATS2 YPEL4 YWHAE YWHAH YWHAZ ZBBX ZBTB16 ZBTB4 ZBTB42 ZBTB45 ZBTB5 ZC2HC1C ZC3H12A ZC3H12B ZC4H2 ZCCHC18 ZCCHC24 ZDHHC1 ZDHHC23 ZFAND1 ZFHX3 ZFP3 ZFP36L1 ZFP90 ZFYVE1 ZFYVE28 ZGRF1 ZIC3 ZMAT1 ZMYM3 ZMYND10 ZMYND8 ZNF219 ZNF281 ZNF286A ZNF395 ZNF423 ZNF428 ZNF462 ZNF467 ZNF521 ZNF641 ZNF667 ZNF703 ZNF710 ZNF853 ZNF879
